Paper: PMC3731815
Source: Rummagene, which extracts columns of genes from supplementary tables. Genes are given as human symbols even where the study used another organism, and not in the table's order.

Column: CG-14-250.nxml--Gene_No_of_SNPs
Genes (9): APOB, F13B, F2, FGF4, IGF1R, IGF2R, MMP10, NOS2, PDGFC
